Paper: PMC11199704
Source: Rummagene, which extracts columns of genes from supplementary tables. Genes are given as human symbols even where the study used another organism, and not in the table's order.

Column: 42003_2024_6450_MOESM2_ESM.pdf-122-Unnamed_0
Genes (14): SELL ITGAM S1PR1 PTP4A2 CD226 SOCS3 MAFF HES4 ICAM1 TOB1 CALM2 STAT1 PTPN7 ICAM2

Column: 42003_2024_6450_MOESM2_ESM.pdf-122-Unnamed_1
Genes (13): XCL2 CXCL3 IL1R2 XCL1 HSPE1 CAND2 HSPA1A CD7 LTB HSPD1 HSPA6 DUSP2 CXCR4

Column: 42003_2024_6450_MOESM2_ESM.pdf-122-Unnamed_2
Genes (12): CD44 HSPA1A HSPA6 LTB KLRC2 SELL IL2 CTLA4 JAK1 CCR7 XCL2 HSPA8
